Gene lists read by software from the paper's tables and supplementary files (Rummagene). Names were converted to human gene symbols, whatever the organism studied; row order is not kept.

Genes (7): TIMP1, MMP9, TIMP2, MMP3, MMP2, GAPDH, VEGFA
Column: SCT3-7-569.nxml--Unnamed_0
Caption: (Life Technologies) was used to amplify PCR, with the specific primers listed in Table **1**  Swine primers for real‐time PCRIL‐6TNF‐αCol1a2Col3a1TGF‐β1MMP2MMP3MMP9TIMP1TIMP2eNosVEGFGAPDH

Paper: PMC6090511
